Paper: PMC11748497
Gene lists read by software from the paper's tables and supplementary files (Rummagene). Names were converted to human gene symbols, whatever the organism studied; row order is not kept.

Column: 1984-0462-rpp-43-e2024133.nxml-Table_3-Gene
Genes (9): ATP2B2, SLC6A11, ATG7, SLC6A1, VHL, CAV3, HRH1, CRELD1, SEC13
